Paper: PMC7220852
Source: Rummagene, which extracts columns of genes from supplementary tables. Genes are given as human symbols even where the study used another organism, and not in the table's order.

Column: 41388_2020_1262_MOESM7_ESM.xlsx-Supplementary_Table_S4-Gene_name
Caption: in signaling pathways of the Q1 group (Fig. 6b, right panel, and Supplementary Table **S4**)  Supplementary Table S4
Genes (65): SUGT1, DKC1, PDHA1, RPS6, STX10, ARRB1, CANX, TJP1, FBL, RB1, ITGB4, TJP3, STIM2, SP1, HSPA1B, ERBB2, RALBP1, IQGAP1, ARHGAP5, WDR43, NUP98, HSP90AB1, ELAVL1, AMOTL2, KLC4, XRN2, HSP90B1, KMT2A, SRSF1, DSP, ZYX, STMN1, RICTOR, MAPK1, CHD4, NOP56, GTF2I, SLC1A5, MAPK3, TNFRSF10A, TP53BP1, RPTOR, TLN1, ATP6V0A2, DYNC1LI1, UTP14A, ATP2B1, RRM2, NSD3, GTSE1, NF2, ARHGEF11, MAGI1, MAP4K4, CLIP1, STIM1, FLNC, SIPA1L1, CD44, RAP1GAP, SNAP23, PPP1R12A, FLNB, SMARCAD1, GNG12

Column: 41388_2020_1262_MOESM6_ESM.xlsx-Supplementary_Table_S3-Gene_name
Caption: pathways of Q1–Q4 groups regulated by BCKDK (Fig. 6b, left panel, and Supplementary Table **S3**)  Supplementary Table S3
Genes (147): TNFRSF10A, XRCC1, WASF2, EEF2K, NEDD4L, PLD2, AKAP13, RPTOR, EEF2, HSP90B1, PAK2, MAP4K4, VCL, CBL, PRDX5, PRKACB, SIPA1, HSPBP1, IKBKG, HDAC1, SEC63, PHGDH, PTK2, TIGAR, CTTN, SMARCC2, PATJ, MAPK3, ERBB2, PAK1, EGFR, UBR4, DLAT, RRAS2, ARHGEF7, SCRIB, UFD1, ELAVL1, SP1, BCR, YES1, RPA1, NHERF1, DERL1, MSH6, DYNC1LI1, PIK3R1, ABCC4, ATP2B1, FLNC, SEC24B, ARRB1, PPP1CB, ARHGEF12, TJP1, ABI2, MAGI1, ARID1A, TLN1, EIF2AK4, HSPA1B, CD44, LYN, HOMER3, CLTC, PPP1R12A, ZYX, SRSF1, GNG12, ROCK2, GPHN, KDM1A, GIT1, POLR1A, MAPT, SIRT6, NECTIN2, POLR1F, ARHGEF11, PRKCA, MAPK1, DNM1L, STMN1, VAV2, TJP2, HMGCS1, MED1, ASAP1, RAD23B, ACSL3, RB1, RAP1GAP, RAD23A, HSP90AB1, STIM1, PXN, POLR2A, CANX, IQGAP1, ARHGAP5, SEC61A1, TP53, CHUK, PARD3, CTNND1, ARHGEF1, SRC, ITGB4, PDHA1, HSPB1, KDM3B, ATP6V0A2, CCDC6, PTPN1, PGAM1, TOP2B, ARHGDIA, FOSL1, LIG1, SNAP23, RPS6, SIPA1L1, DUSP9, MAP2K2, ADAM10, EIF4B, SMARCA4, TSC2, PEX14, TLN2, SSH1, SMARCC1, FASN, SEC61B, STUB1, PARVA, RALBP1, BIN1, TRAF2, CHD4, PARP4, THOP1, UBE4B, SLC1A5, FLNB, NHERF2, NCK1
